Paper: PMC10104878 (part 38 of 99)
Source: Rummagene, which extracts columns of genes from supplementary tables. Genes are given as human symbols even where the study used another organism, and not in the table's order.

Column: 41419_2023_5788_MOESM3_ESM.txt--Unnamed_161
Caption: on five independent GBM expression datasets for all the human TFs [33] (Supplementary Table **S2**)  Supplementary Table S2
Genes (729): TOPBP1 LRRC17 TADA3 CPEB4 SLC39A5 ITGB7 PPM1M TP73 SOX2 CSRNP3 ODF1 RALGAPA1 CRISP2 PELI3 OSBPL7 HMGN4 TAF4B EIPR1 PPP6R1 TMEM63A TEX13B SPDEF TAMM41 MCAT TLDC2 OR2S2 SPTB AFM CNOT3 RAB3GAP2 LY6G6C ERCC3 BHLHE22 ZWILCH THBS1 TMEM220 LLGL1 NUDT16 SRSF7 SLC33A2 FASTKD3 KIF5B MTARC1 ESR1 SPATA32 BDP1 LCK MSR1 SF3B2 OR2A4 MLKL PIK3IP1 PROC TNPO2 LAMC1 TMEM260 ANGEL2 RNF5 NOL9 PLA2G2D GJC1 GTF2B RPS6KL1 TOMM40 ARAP3 OLFM3 CYP4A11 FCGR2B ZNF615 PRF1 KIF1A CST2 DLGAP4 ZFP64 ZFYVE26 RSBN1 TAS2R10 DDX20 GNAT2 IFT70A LRRC56 SPINDOC IFNW1 CDO1 ARID4B RAB30 SNX21 LRRN1 ZNF8 CASP4 MFHAS1 TFPI2 GPLD1 SPAG9 EEF1A1 B4GALNT3 MTCL3 HCRT TAOK3 RFWD3 METTL3 PNISR ZNF862 HEYL SRRT MAPK8IP1 TSHZ1 FRMD1 SERTAD1 RHAG CCT4 VEZF1 NDUFA9 CASR SLC26A4 HPX GK5 IFT172 ASF1A GCA KRTAP1-3 RPRD1B URI1 GFRA4 ADGRG4 AGTR2 CA6 FKBP7 PHKA1 ZMYM2 USP25 ZNF30 FERMT3 CD2BP2 TFAM USP42 ZDHHC22 FLT3 SERPINE1 NUP88 DOC2B SNU13 CDK15 EPHA1 ZNF165 ANKS3 SLC6A7 ASAH1 RPS24 ZNF132 SIRT1 FGFBP1 SUPV3L1 ZNF500 TLR8 GP9 PLCL1 RPA3 ATP2B3 MUSK PRR14 USPL1 BRI3 N4BP2L2 KRT3 CD302 DPYSL2 BBS4 SNAPC2 SYNJ2BP ACADSB XCR1 RBM10 CLN6 TRAPPC11 TGOLN2 PNN TRIM4 ZNF682 FAM110D LRIG1 NAP1L1 RPS6KA6 RND3 RPAIN IGF2BP3 HMX1 KRT222 ACOT11 CSH1 HMGN5 NMI IL22RA1 ELMO2 ZC3HAV1 NIBAN1 ALDOA TMPRSS4 CAPZB EPN3 SOX12 HTRA1 ADAMTSL5 GUCY2D FOXN1 PDS5A PSMD11 RFTN2 LHB MTPAP CCDC142 SERPINB13 INVS CBS NCOA3 PLD1 APOBR GSTM4 ARID1B PDLIM7 WNT6 UPK1A RANBP17 IFI16 VMP1 NOM1 FAM76B ABHD2 LMOD2 KRTCAP3 ZNF763 PLPP3 KRT13 DRD2 RBAK KCNS1 E2F5 RAB29 EVL CFAP57 TMEM190 VWCE ZNF678 NR2E3 INTS2 TNFRSF10A REG1B SERPING1 SAP130 TRAPPC9 ZNF195 CUL9 BHLHE41 CAND1 ALG3 FADS3 CSF1R ADGRL2 TTC32 SSRP1 PTCHD1 RNF123 ZNF76 SPATS2 RGL4 MAPRE3 FGFR4 NUFIP2 RBPJL MCUB OXA1L INHA CARD10 KPNB1 TNFRSF13B COMMD3 OGFR ERVW-1 TOPORS OMG P2RX6 TRA2A CDCA7L USO1 SRSF3 MOCS2 SRL CARD16 PCF11 CDH13 SOX6 SKI MED25 FBLN1 CHGB B3GALT4 BRD2 NES MYO9A PLEKHA3 DDX19A BARD1 KCNJ15 PGM5 CBFA2T2 CD99L2 RBM26 ALOXE3 REM1 RUNX1T1 NEU4 SMYD4 TMEM207 EPPIN VAMP1 HSF1 GLA SLC25A27 KPNA4 MC1R BCL10 NRIP3 ITPR1 LYL1 CYBRD1 FAM110B TMEM94 ADAMTS6 PRAMEF12 CTSD DUSP21 SPART KNL1 CBX1 AGFG1 CNRIP1 HSPA8 CCNP MRPL28 COL16A1 SPAST PLA2G6 ASPSCR1 RASL11B MAP3K3 FOXD2 HINFP EFCC1 CCDC136 TSGA13 DNAAF2 KLHDC8A ARSF HAUS8 MRTFA SPATA46 SDK2 MED21 TMEM86B MDC1 RRN3 CYP2B6 RAD21 CNTROB NUDT14 THRA ARF1 PIEZO1 MADCAM1 TMC5 LPAR3 LRRC41 TCAP DKK4 ZMYM5 ZDHHC11 HGSNAT SUFU MAFB XAB2 LRRC4 AQP2 MEF2D PDPN MYH2 BCL7A KIF11 ZC2HC1A MBD1 KREMEN2 LAMA1 DCAF10 NGDN ZEB1 ARPC1B DDX1 LSM6 CNGA1 CBX6 ANXA9 SMARCC1 MRPL44 MSL2 LYST CNGB1 NR2F6 SULT2A1 MLANA PARP1 THUMPD2 GFRA2 VPS45 ZNF346 RFC5 ATF7IP2 ADGRG6 STAU1 HSF2 CAPN7 HSPA12A ZNF606 DDIAS TET3 DHX58 HTR3A DOK5 ZNF639 CYSLTR1 KANK1 PRELID3B ARL3 LAMP1 ATP13A2 CPNE3 IL1RAP GTSF1L FNDC8 KRT83 CRX CCL21 ZHX2 PRR3 SEMA6A NLRP1 ENO3 ESAM CCHCR1 TP53INP1 MTMR8 HNF4A TRMT61B ADRM1 TNFRSF9 KIAA1586 GP1BA ARNT PRX FHL5 VPS72 PHYHIPL PHACTR2 PLSCR1 HIPK3 CPD RRP12 CDC23 ADGRE2 ZNF394 DSG1 MED24 GTF3C2 RNF113A LAMTOR5 IL6ST CBFA2T3 ALDH1L2 AKAP8L ATP5MC2 FMOD CISH TMEM267 ZNF585A AMPH TLCD1 SLC1A2 EPOR TNFRSF1A CACNB3 TSPAN10 TSLIG3A HCLS1 TMEM109 FLRT1 GOSR1 RGS18 SOX13 ACRV1 RIF1 TARS3 PTGDR2 ATP1A2 PGC C10orf67 ZNF37A CLDN12 SH3BP1 NFYC FOXH1 COL2A1 TRADD PTPRS KIF2C MMP19 CHRDL2 ZNF212 TRIM21 H4C7 CNTN4 PDHA2 ZNF274 LOXL1 CHD1 WDR90 SEC63 CEP43 ATG2B FANCA CPM POMC CLCC1 ANO2 CYB561A3 CAMSAP3 NCLN CLMB POLA1 ZBTB39 UBE2C PIP4K2B GRB7 JADE3 KIAA0753 EIF2AK1 MIS12 DAP HCST EFNA2 NEU3 TRPM2 ZFTRAF1 RPL11 ZNF81 BMP7 PRSS55 MUC4 BRWD3 GZF1 RPAP2 HSPD1 MCTP2 MIGA2 SERP2 RGL1 CEP76 GNAQ SYNGR1 LARP4B PRDM11 IRAK1 ICOSLG INSR EFNB2 MAP3K10 SH2D3A HEXA AQP1 ZNF225 TSSK1B WDR86 CDK9 SF3B6 HAUS5 FGF21 CCDC34 PPP1R18 SMOC1 ACADM CDK5R2 KLK13 CEP135 FBXL15 HOXB3 SOX1 PFKFB4 IGLL1 INPP5D OBSCN MECR IL17RC INTS4 PANK1 MYH10 ZFYVE16 C8orf58 OCA2 HDLBP RANBP2 CYP2A6 PCSK4 DPEP3 TRIM3 CRMP1 HIC1 GART POLG2 GAMT LELP1 ENTR1 ADRB1 CPEB3 PRRX1 ERN1 FBXL16 COL1A2 TREM1 TMPRSS6 HMGB2 HUNK ST6GALNAC1 TREM2 ZNF92 SLC4A2 PCDHGC3 FZR1 MPL NUBP2 SASS6 FKBP14 NFX1 CRYBA2 CCDC112 KDM5B MROH8 SYNPO2L CEP89 NADK2 ZNF25 HELLS NUP37 NQO1 MUC5B DHX30 IL33 GJA8 TMPRSS2 LAMA2 ZNF649 SNIP1 MEX3A TOMM34 GLP1R SRSF11 CEP78 C1orf159 FSTL4 SEZ6L ENAH ZNF182 MTFR1L HES2 ESCO1 FXYD2 PTGDR ZNF530 USP39 CCNE2 TMEM179B LPCAT1 KPNA2 LIM2 FUCA1 NF1 PPM1G NT5C1B CASP10 NEK2 JUND FGA NWD2 SIX3 ABCA4 OTUD5 CASP6 SERPINA12 GATA1 GJB3 TNKS2 TBCE DRD5 ZNF577 KLK2 SKIC2 RAI1 RIMS3 CLTB FPR1 SLC28A3 OPN1SW UGT3A1 ZNF821 TPRN SFTPD ZNF468 TAF1 RUSC2 ZNF771 GNL3L THAP11 CEACAM7 CST5 UBTD1 SLC35E3 PJA2 CHRNB3 SERTAD3 ATXN7L2 CEACAM5 MSANTD2 ZNF202

Column: 41419_2023_5788_MOESM3_ESM.txt--Unnamed_162
Caption: on five independent GBM expression datasets for all the human TFs [33] (Supplementary Table **S2**)  Supplementary Table S2
Genes (735): PVR RBL2 LNX2 DUSP12 PTMA DDO SEMA4G HNF4G GRK6 PLEKHA6 SNX33 DNAH9 WDR5 L3MBTL1 KIDINS220 TULP2 DENND3 MTMR8 SMOX DSCC1 DPT MED21 KCNIP2 NDUFB9 TRIM67 CLDN17 DVL3 PCDHGA8 GTF2IRD1 GPR137C LAP3 IL13 FAM50A UBXN7 LONP1 MAPK8IP2 SLC1A4 GFER MGAT3 METTL25 TNFRSF13B PODN SGO2 ZNF146 CENPC IL6ST FAM3A DYRK1A ZNF236 SYT17 CYP2S1 KSR1 ARHGEF6 AGRP ITPK1 TUBGCP6 BICRAL ZDHHC7 TMEM147 ALX3 LY9 C1D RGS3 RIPPLY2 NMUR1 KRT6B PRRC2A PNPLA3 MAOB ZNFX1 CADM2 HILPDA KLHL32 JAKMIP1 ATOH1 CTSC NPY TCF4 MAGEB2 RBBP6 GDF2 ACVR1 FAM181A BAP1 TREM2 METTL18 RNF4 SPTBN4 TRIM59 NISCH TRIM3 GPR12 FASTKD3 HSD3B1 RSF1 HLA-B CEACAM6 PCDHGA1 ARF3 FOXE1 C9orf40 SUSD5 MRTO4 ANO9 TGFBR2 INTS14 SMPD3 FAF1 TSPAN6 DNAL1 NDUFB3 RPS28 RRP8 TBX4 CAV3 TFCP2 ATP5MC2 TOP2B KLK8 NYAP2 VAMP5 CD300LF CDH18 CALCA DNAAF1 PRP4K ECSIT EHMT1 EVI5L TADA1 ESR2 PTGER1 CIC ZNF20 DNAJB12 FANCE C8A GPR62 RCHY1 ITPR2 CLIC1 NOM1 MGRN1 TRIM4 RAD17 ZNF704 ZNF710 TMEM174 SMOC1 MYT1 MEX3B POMT2 H2AX ZDHHC5 RIN2 SMARCC1 CRYBB3 ACRV1 SPTSSA GPR137 NHSL3 GFRA4 DRC11 NEDD4L SECISBP2 TSC2 KPTN RARS2 PACRG EMSY TMEM71 DNAAF2 ZBTB47 ITGAX RANBP10 POLR2K ADAMTSL4 BICDL2 ZNF649 CHRM1 OR52A1 CARMIL2 BMP8A CHD9 FIBCD1 GLRA3 ZKSCAN7 ISG20 DPAGT1 RNF139 TLCD3B SCN3A FNBP4 SLC25A41 BCAM ANKRD60 NSL1 PRMT2IP PSD MMADHC INTS5 MAPKBP1 ADNP RBM15 ZNF84 SPC24 CYP46A1 RPA4 LBR OTUD4 TMEM248 TCERG1 DERL2 FBXO27 KAT2A PI15 MANEAL MYNN KIF5B TEX12 JADE1 ZFC3H1 ZC3H18 FAN1 PSMC6 PPP2R5D YPEL3 AP5Z1 NCOA1 PON1 FBXO42 RHO AIPL1 TNS4 CCDC87 TMEFF2 TMEM115 RAPGEFL1 C8orf74 VRK1 DUSP6 MUSK XPNPEP2 GLOD5 NRBF2 CCDC70 UEVLD DUSP21 ZNF142 GTSF1L ZNF559 KLK2 GLTP ST3GAL1 ZNF91 ADISSP HECTD1 SRSF11 ZNF821 CCNH KRR1 GLRB GP9 ZNF770 KTN1 ATAT1 INIP GTF3C1 LSM5 USH1G SLC14A2 PIP5K1C ZNF202 CLCF1 TOR4A AGFG2 BPTF CD248 FTCD HGF NKX2-8 CYFIP1 SLC9B2 UBA6 TFAM STIP1 S1PR2 LSM7 CD2BP2 DDX60L IPCEF1 RRM2 LHX1 ZNF507 HESX1 SPMIP9 KCNN2 DRAM1 UBE2K VAMP2 AP2A1 PCMTD2 HEYL SOWAHA ANP32E EPHA2 PPP2R1A GLMN CUX2 TINAGL1 MAGEH1 HTR1D HMMR NT5C3A ADAMTSL2 TBC1D10B LRRC31 OPRK1 PHF20 LKAAEAR1 ZNF24 CHRM4 POLI DAW1 MLPH TNFRSF13C NPBWR2 OR1D2 TNFRSF9 STEAP3 MED30 SKA1 BCL11A TAF4B KCNMB4 TEAD3 IFRD1 ERCC4 NANOS1 LPGAT1 RABGAP1 INCENP ESR1 SGCD TARBP1 WWTR1 NAT9 DNMT1 EPB41L2 PHYH SYT7 EPHA1 TSPAN1 ZNF462 COLEC10 ATOH7 CDY1 ESRRA CCDC61 CFDP1 GUCY2D NREP OSBP MNDA HAND1 BLTP2 MIB2 SIX5 FAT2 HEY1 PALB2 IL34 TSHZ1 SDF4 PSME3 ARMC10 CRHR2 ABCA2 TMEM259 POU3F3 SLC25A36 ADGRG3 COPS9 FOXN2 MAP3K11 RAD54L2 FKBP8 ASGR2 CELA3A GPX8 TMEM131 NDC1 SAXO1 UBA2 PLA2G12A NTRK2 MRC2 OSBPL6 SPINK2 TTC13 CXCL8 TRAIP MYO5C CRISPLD1 ZNF775 TDRP MYL11 VASN SLC39A6 JAG1 GBE1 ACTR3 EPS8L3 KRABD5 SLC6A2 GOSR1 GRIK5 NFIB PAEP CHID1 PCDHA10 TIGD1 OSBP2 ARHGAP33 FNDC5 CST2 PNMA3 CYFIP2 ZNF221 OR10H2 DTYMK F12 DCTN3 PGR CEP57L1 RAB34 CARD14 SPAST GALC VAX2 CDH4 ANKRD23 KMT2C B3GNT5 MIF4GD MARK1 VAC14 TAF11 HTR3B RSBN1L LCP2 ICAM4 LIAS BLVRB AP1M2 CCDC112 CREBRF AQP1 TAS2R1 PLAA BCL3 NMD3 NGRN CSRP1 SPECC1 ZFP69 DRC4 P3H4 NXNL1 ANP32A NAA35 ZEB2 LILRB4 SAAL1 NTRK3 RSPH6A TNNC1 MAP3K7 GNL1 BCL2A1 OR4D2 TBPL1 TAF4 SS18L1 FEN1 GRP P2RY2 DOK4 RPS5 SERPINB13 PLEKHG4 TAPBP B3GNT6 RGL3 ADPRH MTRF1 ST6GALNAC3 FSCN3 NOBOX CACTIN ANKRD13B NOC2L HELQ POLR2E HEXB PFAS DHH PHKB SEC24B PTPRS DNTTIP2 CHST4 RPAP2 NR2C1 TM2D2 PDAP1 MEGF6 KMT5A LRRC51 NDNF RPL8 AICDA AKAP9 MYBBP1A ZNF136 DLC1 NCDN TSPAN32 SLC18A2 FAM222B BCLAF3 NOS1 SYCE3 NEDD9 RAB5C TRAPPC2 ISM2 CBS PRKD2 NCF4 TRAFD1 CORO6 ALOXE3 VAMP8 DSE HGD ZNF280B RPS21 MILR1 SLC41A1 ITGB2 FOXA2 DPY19L1 TRIM22 SLC13A2 PLIN3 AP4S1 LARP4 CALCR SRF KPNB1 LONRF1 NPHP3 SPRY1 TIMM8A MCM2 FOXH1 EHD2 PIH1D1 CDH6 HOXB13 HJURP XRCC2 IL5RA TACR1 ST7 NRL RTL6 INSL3 ATP8B3 FERMT1 ZNF439 RSRP1 IFI16 PKMYT1 CRIP2 ZNF208 NCOA4 DSC1 CTCF ZNF711 A4GNT ASPM POLG2 ZNF549 PGLYRP4 MAP4 CASP6 CA7 KLKB1 SLC2A10 USP8 PACRGL TM4SF4 GPR15LG MYO1C CHD8 GPR152 STXBP3 KRTAP13-4 RAP1GAP HADHA SEC24C CLEC7A SOX17 ELK4 BPIFA1 TIMM44 ALKBH2 RDH10 AKAP7 SRCAP HNRNPA1 LIN7B EFCAB14 COQ2 SFTPB CTSL EPB42 SLC39A5 RBM43 ING4 RIF1 GLI4 CCDC14 EHF NPDC1 SPINK5 REG1B CEP170 INO80D HYOU1 CLDN10 DNAJC3 GLCCI1 SBNO2 PMP2 CPB1 LRRN4 POGLUT2 MIA HS6ST2 STH C1QC MRPL38 SMDT1 LY6D CRADD KIAA1549 IKZF2 ABO DOK6 CYBB MAGIX TPM2 MIB1 SIRT3 MUC5AC SPP2 ZEB1 PFKL CHAF1A SLC7A4 FGB PRX IFIT5 AGRN MAP3K1 SLC22A11 POU3F4 KLF5 GAST HIF1A POLE FKBP6 DCTD LTF RARG FANCC CIB3 SKP2 ZFYVE1 CCT2 SAMD4B ZNF382 SARS2 HM13 TNFSF11 NHLRC2 NOTUM IKZF4 NSUN4 ZBP1 DNAJA3 PTBP1 PCGF3 DALRD3 TRUB1 TNFAIP3 ADORA3 EPS8L1 CALHM5 ADAM28 KIF14 CRLF2 FANCI BAHCC1 ZSCAN21 ZBTB32 KPNA6 SOX4 ADRA1B SPMAP1 FSTL5 SCAF1 EIF3E ZNF85 ELANE RPL4 CNTFR ACOT9 HHLA1 APOC3 TTLL10 INTS9

Column: 41419_2023_5788_MOESM3_ESM.txt--Unnamed_163
Caption: on five independent GBM expression datasets for all the human TFs [33] (Supplementary Table **S2**)  Supplementary Table S2
Genes (737): FGF6 CBARP SRRM4 ADGRL4 CAAP1 HDGFL3 COG2 MUC2 AHCY CSRP3 FAT4 FBXW7 C7orf57 CREBBP TSC22D2 C1D ZNF821 GUCY2C CCL11 LSM8 GPBP1 TMEM222 NARS2 TP63 PROC LAMB1 BRCC3 SPP2 HYAL1 PRDM12 SGCA NCS1 NFIB ARF5 MUC1 MEF2B DNAI1 TPRG1L C1orf94 IVD ABI1 MAT1A CDK5 SYT9 PRDM11 KDM5C SH3GLB1 CELSR2 WDR37 TANC2 RXFP3 SMARCA4 S1PR2 TTK MUS81 TMEM198 DDX42 SCAPER PRRT1 MAML1 NKAIN2 ZBTB7A SIGMAR1 GPR132 TCIRG1 PHACTR3 NPAT COL11A2 CCDC102A NPC1 JAKMIP2 EPC2 ZNF253 ADNP2 VARS1 MMP25 RIPK2 VENTX GABBR1 TMEM87A MPHOSPH10 PSMG1 PNPLA6 DNAAF6 SELENOW PNISR MMADHC SMARCB1 EPHB1 MSH2 TAOK1 TMT1A ZNF14 BCS1L DLX4 NEB TRIM56 DCTN1 LSG1 SLC16A8 OCEL1 TUB SIRT3 OCLN MVP SDK2 KSR1 MSL2 PLOD1 IL4I1 ZNF461 CCDC24 L3MBTL2 FAM20B MFSD11 GFOD1 SUGT1 PSG6 EVI5L ZNF483 KCNK7 STK25 FBXO11 CPEB4 SEC31B AARSD1 ZNF223 CLCC1 CRCP USP34 TUFT1 HDAC4 MDC1 LGALS8 KHDC4 NAA40 ZNF136 FAS SPTBN1 TMPRSS6 LHX5 CTSS HPN SNCG KCNQ2 ESRRB PRKCSH CYLC1 C22orf39 CHD5 RNH1 RHOC PIAS4 RBM47 DSC3 PTGER3 TYK2 UBE2M IMPA1 PLEKHA7 NEIL3 ESRP2 CEACAM7 ZNF771 TNFRSF25 PADI3 ANKLE1 TSNAX ALOX5AP HMG20B ELF5 FGF21 ZKSCAN3 FGF5 RTN4RL1 CD4 KRT85 CST3 ACOT13 KLHDC2 FLT3 DNAI2 ZBTB12 GFOD2 CALCR GTF3C1 CCKAR PHLDA2 POLR3C SLC22A13 MCOLN2 LRCH4 RARB SPDEF LGALS2 DNASE1 KBTBD2 PITPNA IL10RB S1PR4 TCF20 PPARA YBX1 LRIF1 MESP2 EPHA1 MLPH FAM171A1 TOB2 COX6A2 TAF13 OR2H2 RPAIN YPEL1 PRKAG1 PLK5 ELAPOR2 SLC25A43 ZNF644 THADA KLHL35 THOC2 GNAO1 APOBEC3C TSPAN1 SCN5A ALDH18A1 SLCO5A1 TRMT2A TKTL1 INTS11 PPP1R15A GARIN4 SYTL5 CTDSPL2 TENT4B S100A16 RNF149 DPY19L1 TJP3 KLK12 IL1RAPL1 DHRS7C TMLHE NXPE1 NREP NCOR2 SERPINB13 NR1I2 WIF1 LRPAP1 CACNG8 RICTOR PM20D2 SRC TRIM50 GPIHBP1 TRADD DIP2A ZBTB39 CAMP IRF4 ASAP3 SNW1 ZNF670 AARS2 IQCF2 IRAK2 HTR1D PTGFR NHLRC2 DLX1 CCDC68 FXN SOX18 TRIM9 DMAC2 GKAP1 GPX7 FANCC IRGQ KLRC3 NUP153 RRM1 IFNW1 TBC1D4 ZNF485 HRH3 SELPLG ORAI3 C3orf22 TMEM123 SOX11 CCL22 HNRNPA0 KRT38 MVB12A DENND5A C4orf46 NFATC3 NGLY1 ISM2 SLC25A36 CSTA FMO2 HLA-DPB1 PPAN POMGNT2 HUWE1 CISH KIAA1328 MOCS1 MOB4 KCNA10 MLXIP GALR3 MED8 NEDD4L TSC22D1 ITGA2B TXNDC17 LPAR6 SBK1 H1-3 PMEL ARHGEF28 ZNF710 DAB2 DNAJB5 SASH3 MYO1F REST LARS1 GPR39 TFEB CEP70 GYPE AHR ZNF639 BCL7A TRIM31 SLC7A11 SLC17A7 EPS8L3 SLC12A4 MAU2 NALCN RBM12B PDAP1 RBM26 RAD51C DOP1B TRMT5 GNG8 HINT3 SLITRK4 ZCCHC9 DDB2 NUCB1 RLBP1 IFIT5 TSPY2 HAUS8 ACAP2 ZNF627 CIP2A DDN NEK6 MUC13 ARL11 ITPR2 AFM CRP LARGE2 AIM2 SPOPL ZYG11B DGKQ OSBPL7 LUZP2 PCOLCE C20orf141 HERC1 ZSCAN16 NCF2 EVX1 HECTD2 GTF2F1 MAST2 CR2 FAM117B FNDC3B B3GNT3 UBE2D2 GLG1 WFDC5 CTCF OR10H3 DMTF1 TXNRD2 PEX1 AGAP3 MLXIPL ENAH FICD ABRAXAS1 PPME1 DRG1 RALGPS1 ATG5 ABCB11 LPAR5 TTC13 LAD1 GJB3 LDLRAP1 EFCC1 LCN2 TGM3 GSPT2 SLC15A1 ZNF335 EP300 CRHR2 EOGT FUT2 RABAC1 FUT1 CAMK4 LTO1 CHEK1 TRIM36 FAM50A GTPBP1 LARP4 TCF7L2 IGFBP5 SLC25A3 EIF2AK3 MUC6 SH3YL1 ZNF37A CIZ1 CNOT6 STEAP3 ZNF337 RPA3 E4F1 NR2F1 GHRL ATN1 SCAF11 LAMA3 PAX3 RACK1 AGPAT5 NAT8 HLA-DMA TAT PDCD4 ANXA1 TTF2 CCDC69 P2RX2 CASP3 POLR2G MCM7 NOP2 PLA2G1B CHRM4 HTR3A IQSEC2 KMT2C LYRM7 RENBP SIRT4 CREBZF RAD9A DUSP21 TIA1 PRRC2B PHETA2 KRTAP2-4 CHRNA4 TBP PRKCZ POLM LRRC3 BAZ2A ATG4B PRKAR1A CCDC9 NXPH1 ATP10D GPR173 ARHGAP15 ZMYM6 ELOVL6 YAE1 GRM6 RALY MMP14 CNTLN CXCR5 MYO9A PUM1 GBP5 TNFRSF1A ZBTB7B MATCAP2 PTPN21 UTP14A ZBTB44 RPS20 ZNF566 RCN2 FBRS MIGA1 PDPR GPC3 BCHE SPC25 AMELY AMER3 SOX13 FAM110D HSF1 WDR97 PRKCA ARPC1B ALDH3B2 NAV1 ZNF521 COL18A1 EIF4ENIF1 LKAAEAR1 HSDL2 B4GALNT3 HNRNPF BDP1 RBM10 SHOX2 PPP1CA TEF MAPK8IP3 MFSD1 VCAN MPZ PRP4K ZSCAN18 TMEM147 CCIN ADAMDEC1 MFAP4 ECE1 HNRNPA2B1 OMP ARL4D ANGPTL2 KLRG1 ZNF202 SPACDR ARRDC3 SPEN ZNF134 ATR USP38 GSX2 DNAL1 PPP1R8 KLK5 KRIT1 GABRQ ARHGEF16 NETO2 CD320 CSTF1 TRIM27 OPTC TSEN54 LRIG3 SETD4 SENP3 TRPV4 ZSCAN2 TTC28 SERPINI2 TGM2 H1-10 CRTAP ZNF428 NRIP1 MEIOB APCS GATAD1 PRPF4 HSPA4 SIRT1 PAAF1 SCNN1B SLC22A1 SSTR3 AIMP1 CENPV PLCB2 IRF2BP1 SAP130 SNRNP35 LY9 ATP2A3 SLC16A5 FOXC2 KNOP1 PLS1 LGALS1 SLC41A1 SLC26A1 TM4SF1 HK1 NFIX CRYGA LAMC3 PAPPA2 CERS6 CEP55 OBI1 TSSK2 UBA3 RNF139 NMD3 ZNF510 TSSK4 ZNF197 UBXN7 PGK1 ZNF532 ZNF101 SCN3A ZKSCAN8 VASN AHCTF1 UAP1L1 PCID2 LEPROT ACOXL IGFL2 SHPRH TOP2B FAM13C FAAP20 RHOBTB2 TLR8 RBM4B TYSND1 RHBG CRYBB3 GNPAT STK36 PPP1R11 CHAF1A ZNF507 GSC2 SMARCE1 PLPP3 MYBPC3 NECTIN1 CHERP NPM3 TRIM17 TIGD3 BARD1 SERPINA1 EEF1AKMT3 HLA-F GRK5 SMAD6 EP400 RBBP5 POLR2K NRGN VEZF1 ZMYM1 TOLLIP CMTM7 PPP2R5D CD59 SLC25A42 CRYBG2 POLR3F FOXH1 LOC730098 SMIM11 CASP4 SOCS4 BCLAF3 OR7A10 POMT2 NPNT ATG13 DYNC1H1 PACRG ATP8B2 DKC1 NFU1 KCNMB2 PPFIA1 PATE1 ARSD CLNK STPG2 SGF29 ZNF92 MNMIP1 SOX14 PHLPP2 ZNF585A EPN1 ZBTB17 MIER2 ITPRIPL2 PCGF2 ATRX LIM2 GIPR NLRP3 CENPQ MKRN3 SGSM1 UNC45B G2E3 SLC37A3 POLI BTG1 ATP2B3 ZNF518A RNF169 TNFRSF19

Column: 41419_2023_5788_MOESM3_ESM.txt--Unnamed_164
Caption: on five independent GBM expression datasets for all the human TFs [33] (Supplementary Table **S2**)  Supplementary Table S2
Genes (737): HOMER1 MAPT CENPH ANGPTL4 CHTF18 RMI1 RECK ALDOB HRH1 DDX20 MYL10 HACD4 TM7SF2 USP1 MLPH PAPOLA BRD8 CCNP CDCA7L FOSB CRISP1 HLF CCDC9 UBE4A AMPD2 SLAIN2 POLR3GL LONRF1 DENND5A CACFD1 TEX264 RPRM QKI DNAJC4 PPP5C LAP3 PLD3 GYPE TNFSF4 NEUROD4 ZNF677 IFNG SCUBE3 PI4K2B AFAP1L1 LDHB RICTOR KIR2DL1 CYBA PTPN6 PCMTD2 ARHGEF7 LAYN REV3L UCHL1 USP7 NDOR1 NOD2 LARP7 PIK3R5 LRRFIP1 ARHGEF28 SLC2A4 CLOCK WDR3 TSPAN5 RAB30 TAS2R16 SPMAP2 PRPF40B CEP44 GRWD1 NMNAT3 JAK3 TMEM204 ARHGAP1 KCNC4 EDN2 LEMD2 WFDC9 BCOR WDR7 RARB FER EVPL RNF182 ZBTB48 KIF5A ANKLE1 METTL13 CGN ZNF148 EIF3K ADCK1 MIEF1 THAP9 ARFIP2 NIF3L1 ASPHD1 DDIT4L DCAKD SLC10A4 NRBP2 DSTYK UBTF MSTN ANGPTL7 LHX9 UBA7 ILRUN ESRRB TFEB NOL8 ABHD14A KEAP1 RBM4 SERPING1 SMARCA4 CCDC85A RBM15 KIAA1586 ZFP37 PRKAB2 CXXC4 CST5 REEP4 GARIN3 BARHL1 APPL1 DLX1 NRSN1 SOX9 RHEBL1 PPP2R1A LAMB1 ALOXE3 REN PHF14 NPM2 PRX PIANP MEX3A CREBBP AKTIP RASGEF1C PCGF6 GPR34 CRHR2 MUSK TAC4 ISYNA1 NR5A1 PCBP1 CSF2 CHL1 MRPL42 HTR1A FAM114A2 TJP3 SMOC1 PCTP KLF10 NPTXR PRM1 CUL3 PGM3 PHF2 MTDH TRIM6 MTPAP USP40 FUT7 MYL6B TEX13B ENDOG BEND3 SYNJ2 MIB1 CYP2A7 MSL2 KIF2A NLGN2 CHGB CCR8 SLC25A44 DNM1L CFDP1 PPP1R21 NSRP1 ZEB1 HR MVK FPR1 FERMT1 SAMD4B FAM174C C2CD3 DMTF1 CASP10 TRAF2 PLEKHH3 TRPV4 GSTA1 ALDH6A1 FBXO32 CEP57 GPX2 GPSM2 SERINC3 OSBPL3 ZNF91 MOB4 ZNF155 IVNS1ABP CC2D1B TXLNB ADHFE1 LRP3 GDAP1L1 LCLAT1 AFTPH PLAG1 SRSF7 NEUROD1 PLCD1 GJA8 SERPINA1 H4C4 SPEM2 PLA2G2D DNASE2 ZCCHC3 TBC1D5 PICALM FAM199X KATNBL1 BAX RNF135 E2F5 EIF2B4 TSSK6 RPS6KA6 ZNF521 ZNF440 F7 IFT22 ZNF335 MEF2B SZRD1 LTN1 NR2F6 NINJ2 DISC1 DEPDC1B TWNK CDYL TUBB6 VPS35L APOC3 MOXD1 OR10J1 RRM2 SPRN WNK1 SHOC2 LRP6 ZNF23 FABP3 HSCB ALPI FCMR TMPRSS11D GTPBP4 CEACAM7 NFIB PCED1B ZBED8L SLC13A2 PPM1E CELF1 ZNF518A KCNK3 PCSK5 AKAP11 BSG RAP2B SAPCD2 HTR3A FCER2 ANAPC2 RIOK3 RUNX1T1 ADK CTSS RAB36 TOR2A NAT8 CEP68 NIPBL RDH16 TCERG1 MFAP1 RBM41 LINGO2 TCIM CD93 COXFA4L3 SFTPC GIPR MORN1 ASH1L ARF6 NKIRAS1 APOA5 CRB1 PTCD2 DUOX1 EXOSC4 TNS1 MUC3B LIF CTCF PRRG3 INSL3 DRD1 SP3 FCHSD2 UBE2NL CAPRIN1 UCK2 YWHAZ SHD LRRC39 HMGN4 ZNF605 POPDC1 RHOC PPP1R16B SLC39A6 MEX3B SDC1 ITM2B SGSM3 TARDBP UGP2 KPNA3 TUBGCP3 SYNRG NUDT3 LFNG RTP4 HSPB7 CDC5L XPNPEP3 CASK CDK8 ADAD1 ZNF669 C4orf46 MRPS30 AQP4 IQCF6 C1R MARK2 FARSB DBP CCKAR STEAP3 DPH2 MEIS2 NPBWR1 ARB2A GRIN3B RHPN2 WSB1 UCN3 ZNF587 ITGB8 BNIP2 MRPL4 POFUT2 USP2 PRPF31 ZBTB7A VMA21 CXCL12 CENPM GYS1 UBASH3B ITGA2 GATA4 ZC3H18 MYOG DGKZ MRPL49 POLG2 PIK3R2 TPSG1 SLC25A38 UTRN KLHL28 PTCH1 MYBPH TRPC3 MDH1B CIAO3 NFYB IL17B ZNF395 FGF13 PCDHB1 LSS TFPI2 MYT1L PXYLP1 ANXA2 PILRA REV1 SIAH2 HNRNPR TOP6BL TNFAIP8 FBRS NUP133 VSIG4 COX16 LILRA1 TMPRSS6 CMTM3 ZNF577 CEP250 PUM2 METTL25B KHDC4 HDIP1 EEF1AKMT2 SMAD7 FNBP1L AMHR2 INTS6 ARAP3 NFATC1 ATP4A HOXA1 MRPS21 GRK6 OR52A1 CLDN2 NF1 GEMIN7 OTOR SEMA3F MBD2 MLLT1 KLHL22 COL4A4 SLC22A12 EID1 SORBS1 CTTNBP2 P2RX1 COPS7B KAT2A LPAR2 LAMC1 TUG1 HEATR6 HMGXB4 ANP32A BCL2L11 LIAS LAD1 MGAT5 NIBAN3 TET2 DEFA6 VWDE LRIF1 CD79A RNASE4 ABCC2 CCN2 C2CD2L PHF21B BTRC CFAP46 UTS2R CYP2A6 SEMA6C C1orf56 IRS4 GRINA MCM9 NOTUM ASB10 GGT5 MYO7A CABP4 INO80E GNAI2 INHBE PXMP4 CLDN15 CAPG SOCS1 CAND2 KLHL35 RUFY3 HLA-DRA TACSTD2 FASLG PARVG NEK4 CAPN6 EXOC4 SELPLG SIRT5 GIPC1 NUP35 C5orf22 C2CD4C NOS1 TEF CDC20B CYP2D6 ZNF589 GARIN4 AXIN1 CDH15 GPR21 ZFR DYDC1 SPATA31E1 C1RL CHST6 P2RY11 ADAMDEC1 ZNF608 TCF4 FSCN3 VAMP8 PLAC8L1 EPHA1 SPTAN1 MIA VANGL2 NDC80 TSPAN13 SMG8 WNT11 ZNF473 KRT17 ZNF420 CHD1 PHOSPHO1 STOML3 RING1 SOX3 SPATA31H1 PTPN18 MMP17 ZNF283 GCM1 SERP1 HYAL4 DLAT DKK4 GRB14 NBEAL2 HLA-DMB C15orf61 GPC4 RAE1 UPF3B PCDHA9 HNF1B CRYBB2 AMMECR1 ZWINT DIAPH3 RRS1 IGLON5 CDH2 SMYD1 JAK2 ITIH1 LPCAT3 PGLYRP4 TLX1 CATSPER2 HMG20A MRPL9 KDELR1 EYA2 ELMOD2 RBL2 FAM107B NFKB2 DCT THRB CCDC107 MISP GSTA4 VPS26B ITGB3BP EIF2AK4 B3GLCT IQGAP2 APBB1IP SSTR4 CUL9 FBXO10 SLC22A8 CST4 CIROZ APOB H3C1 SP140L LRBA MOB3A TTC22 TFG KIF14 CCL16 LYLDT1 F2RL2 CST3 SETBP1 OR1D2 SPOCK3 FLYWCH1 ENOPH1 SPDEF TMEM80 UCN2 FUT3 IPO11 ZNF875 USP12 GHRH MTUS2 CAMSAP2 B3GNT8 FANCG SLC22A6 LRGUK IDE FGF8 SF3B3 FOXN1 ADRA2B CEBPG UBALD2 PI3 SMC6 PAXBP1 LAMTOR1 UGT1A6 ZC4H2 UNC45A ZNF696 RBBP6 PCDHB10 TOB2 ZNF26 GLTPD2 RNF175 ZNF551 FAM171B PABPC3 RFNG SSRP1 GPR68 RECQL5 KRTAP4-1 PIGN XDH DMRTA2 MPND CRYAA RGS14 MDGA2 SLC34A3 MACROH2A1 AIPL1 TBX2 LCK SLC16A9 CA5A ZNF684 ZNF566 DNMT3L SELENOI RORC CILP PPM1D ZNF16 TBKBP1 HTR6 GPC2 GZMM APOBR CREBL2 ZNF345 TRO SEMA6A KTI12 EIF4EBP1 CYP4F12 MSL1 FBXL18 MYH9 BIRC3 TEX2 ATP8B4 MELK INTS3 TYR GP6 NOP14 FOXB1 TRIM31 PGBD1 VEGFB ACAA2 NSUN6 ACYP2 TMEM68 PTGDS PEG3 FUT1 PCCA EMILIN1 CCT5 KLF12 TFCP2L1 KIAA0319L

Column: 41419_2023_5788_MOESM3_ESM.txt--Unnamed_165
Caption: on five independent GBM expression datasets for all the human TFs [33] (Supplementary Table **S2**)  Supplementary Table S2
Genes (737): NCR2 IL26 FZD2 FYB2 RHOBTB3 LYLDT1 ABCG5 GTSF1L TANK TEAD2 NEUROD6 GSR BMP5 MISP SPDEF MEX3B SLC25A15 HNRNPLL ZNF253 NKRF LSM14B P2RX4 MSRB2 MAP3K10 NGLY1 ASF1B POLE3 UBA3 PSD4 VASP CHRNA9 STK36 OR10J1 SMU1 GP2 CSNK1G3 ESRRG CLGN CYTH4 PAK4 CCL24 EFNA2 MSLN SNAP91 GLYAT KPNA4 RBBP5 SENP7 FUT6 ZFP82 SEMA3F FARP2 PHIP NAMPT ZNF207 MRPL13 GPX2 LIMS2 PDPN MMP11 APOA2 PRR18 ZNF548 SLCO1C1 CCL21 RASA2 NIPBL BLK KIAA0319L TSNARE1 DGUOK CYP4B1 ASB9 ABCF3 MAD2L1 DCTN2 CTF1 TFAP2E TMEM95 SAP130 MTA2 LSR CD55 RABAC1 LUZP2 ARFGEF3 PDGFA CTTNBP2 MSC FUT5 ZSCAN26 MICU1 CCNJ TINAGL1 SLC39A7 CLEC5A GCDH NKIRAS2 DYRK1B JMJD1C ZNF467 HACL2 C8orf76 CCR1 SERPINB8 RAD51D KLHL1 CDCA7L DISP3 GTF2H1 LUC7L2 VPS28 PCDH8 SLC39A11 FOXP4 DCAF11 WDR33 TNFAIP8 KBTBD6 NTRK1 JPH3 NOS3 CHAT ZKSCAN1 CLIC1 ZNF75A CST4 ZNF350 WNT3 ZNF266 AK2 FAT2 NPHS2 OPHN1 IFIH1 TOP2B CEBPZ MAP2K3 EMG1 SLC9A6 EBI3 TRPC1 AMMECR1L RALGPS2 LYPLA2 XCR1 GLIPR1 DSEL LMO4 IL22RA1 TSC22D1 MMP1 DCTN1 FGA LCE1C PAX3 RASSF1 PAX1 ELF2 BCDIN3D DPH3 PROZ RNF123 MTMR10 BACH2 PIERCE1 H3C3 NOC3L LRCH2 FAM161A BAZ2A C1orf216 DDX42 RSF1 VARS1 CARMIL3 GNA13 TMED5 PRSS58 CDK5RAP1 SPHK2 FYN ATM FAAP20 PHB2 APC SPPL2A CYP8B1 PTCHD1 C1QA TFPT LDB1 SPMIP5 UCKL1 ZNF366 DEFB118 FLT3 GPN1 EPRS1 CSTA GCN1 CTDNEP1 TMEM237 CDHR5 SOCS4 EIF2B5 CLEC4A KPNB1 INTS6 DDX20 FAM117B LTB4R2 CSN2 KLK2 MBD5 SMARCD1 POLR1B F2R LARP4 SLC6A9 KAT6A RNF186 AGO1 CBLN3 SMC1A SLC45A2 CNOT4 ZNF26 CYP11B1 FUT2 PDHA2 ADAM28 FOXG1 PFKFB4 CDSN BHLHE40 SPMIP9 SELENON GINS3 TUBD1 HBB FOXD3 USP12 SUSD1 LTBP1 DOCK9 ERMN SPNS3 UBL4A RRAS2 ALKBH7 CCDC93 BDKRB2 SIAH1 GABRR2 SLC6A7 TSGA13 KRTAP8-1 GPR50 SOAT1 DDX17 RRP12 PLXNB2 TANC2 CRYL1 SPRY1 SNAP25 KYNU SOX4 YY1 CCL1 HABP4 TGFBRAP1 MRPL41 NPAS3 LRP2BP MCM9 PRPF40A ZNF358 FMO4 GZMH CDKN2AIP TBC1D31 SCGB1A1 C22orf15 ZNF843 CAND1 ERCC3 CD180 PHACTR1 LILRB5 IPO7 SLC52A1 CSMD1 TMEM143 RNF39 DYNC1H1 TPI1 EEA1 CD200 TCHP LAMTOR2 PCSK6 JAK3 FAM53A OGFOD1 FZD1 DICER1 GON4L KRIT1 KBTBD2 CA13 FKBP8 ACE CGAS DAG1 PSMD3 PLK1 SOCS1 PABPN1 DMTF1 SKIC3 GARRE1 SMAD9 TULP2 TRIM52 NUTM1 APCDD1L LRRC4 CCDC22 REG3A DCAF1 SBK1 MGAT4C CECR2 OSBPL3 KCNH4 MARK2 XPNPEP3 ZNF502 RIMBP2 VPREB3 FXYD3 IFT43 C5orf46 ZNF580 PDE7B ING5 SQOR PPP5C RSRC2 CDC23 FAM20A NPRL3 RRAGC H4C7 EVPL ARHGDIB ANKRD2 CMTM4 IFNGR1 TMEM256 HIC2 IFI30 ZSCAN5A GNG11 ZNF607 IRGC ZNF552 ZNF136 NME4 TRIP6 SLC5A2 TM9SF2 ZC3H12C CRYGA SNX32 HDAC7 KMT2E TRIM3 PYY EEF1AKMT2 WHAMM FGFBP1 SYNJ2BP ZNF92 WFIKKN2 PRP4K LCP2 KAT6B CYB5R1 ATF6B CLDN14 EML5 NXPH4 PIK3AP1 MRFAP1 TANGO2 MIS12 HAAO MARCKS PADI4 NR2C2 PCSK5 PGLYRP4 ATF7IP SSX5 SLC8B1 APLP2 RDH10 GTF2B ACP3 ZNF562 BMP2K FOXH1 PIAS1 LGALS13 CYP2A7 PABIR3 ZNF124 DOCK6 PRSS33 ISM2 IRAK4 CRACDL ZNF85 MATR3 LPIN1 CCT2 CCNE2 PLPPR2 ITPKB IPO5 EXOSC8 ASAP2 EDRF1 AKT2 CDYL RNF31 PON2 ANKRD18A HAP1 RAB11B ESR2 CCL25 GLRX SLIT1 SEC61G PSMC2 TTF2 PIM1 MRPL30 TMT1A TBXA2R TRPA1 GRB7 TEKTL1 PIGA FBN3 POLR2G NCOR1 PCDH15 WDHD1 MAPKAPK5 FADS1 EFS VSIR UBA2 CASC3 CMTR1 PIP5K1C CNR2 IGF2R RCE1 TIMM9 NEUROG1 FASTKD3 PPM1E CEP44 SFTPB IRF3 JTB SRSF11 RECQL4 BCL10 MYH15 MGAT5 ZSCAN2 RHAG PELI3 SZT2 NAT10 IL17D ZBTB14 OLFML2B MED20 IRX4 ASNSD1 NDUFS1 CANT1 PRSS16 DDX46 RGS6 PXMP2 TMPRSS2 ABCE1 LILRA3 ATXN7L2 IL10RB NUP62CL SPINT1 TSPO2 CHMP5 ITSN2 P2RX2 PAXIP1 IDUA SMARCD2 CDH15 COL4A3 TWF2 REST DCAF17 IFNW1 HMGCR PITPNC1 CNTFR BSND EEIG2 NSMAF TYMS CCDC134 HLA-DRB1 SPTBN1 TBL1X FERD3L TUBB6 COL22A1 GATAD2B AVPR1B SLC37A1 SYNGR4 MMP24 SECISBP2 SNX15 AUH MSL1 RBP2 GPR173 GOLGA7 PPP1R3A TSEN2 SUGP2 FCAR RPL35 LRBA HAS2 MIDEAS AXIN2 THAP12 VWA7 HTR1B CREB3L4 WDR4 COL21A1 GRM4 WIPF2 GDPD3 SLC13A3 FIP1L1 IGDCC3 CC2D1A CACNG3 USP11 CHMP2A NEU2 KDM6B ATOH1 EFNA5 ATAD5 ATP5F1D GABRQ TOGARAM1 SLC22A24 ATG13 AMPD1 LARP1 TACC3 FAM89A ZNF263 SMG1 ZNF71 CRNN VDR MANEA ALDH3B2 CNOT8 PAX4 TAF1C CLHC1 FAM193A PHGDH ZNF7 MUC17 PDZD4 SLC9A5 CKMT2 CWC22 TRAF3 RIPK2 BPIFA1 C2orf69 SPPL2B IL5RA TPSG1 TNNT1 RCVRN RASGRP1 CD40 ANKRD26 P2RX6 PADI1 CSF3 ZSCAN16 ZBTB33 C5AR1 KIF4B UNC93A SLC6A11 PTMA ZNF569 ADAMTS10 CD300C TCEAL9 SQSTM1 OPRPN ZNF540 HLA-DPA1 PRR3 CUX2 CASP10 DTX3 RFTN2 OR2J3 NABP2 NPFFR1 LRPPRC XPC COLGALT2 EMCN MB COA7 KLHL4 DOT1L ZNF354A ARFGAP1 ARL5A XPO5 FSCN3 APOBEC1 YPEL2 KRT13 TSKS PLAAT4 HOXB7 NFIX MYO9B CARD14 RERE ID1 RHOG GTPBP10 RLBP1 AKIRIN2 MTHFD1 CWC27 CHN1 MSH5 DLX2 FADS6 GJD4 CCBE1 KRT33B FGD1 LEPROT SOX8 PTGER3 RAB35 OR2C1 MLH3 PEG10 PIK3R1 VANGL2 TNNT3 COL9A3 ECT2 MUC5AC ALG2 WDR89 DSE GNB1 IVL HDAC4 LNPK AMY2B OBI1 ARMC8 RREB1 RHOB PBX2 ITPRIP DNASE1 IFT52 PDX1 MYBPC3 CEP63 DCDC2 F3 TRUB1 MBD2 ZNF559 TMPRSS6 UPP1 NIPAL4 ADD2 CCDC27 CD93 TMEM39B KPNA3 TCF21 NRIP2 TARS3 HSPB7 TULP4 CBARP EPAS1 SMARCA4

Column: 41419_2023_5788_MOESM3_ESM.txt--Unnamed_166
Caption: on five independent GBM expression datasets for all the human TFs [33] (Supplementary Table **S2**)  Supplementary Table S2
Genes (735): LGALS1 MOCS1 PRELID3B HAUS1 MRTFB LAG3 KCNA5 PLSCR2 GHRHR PCDHA2 ENG SIGLEC7 IQCF3 USP39 HTR3A CDK5RAP1 NOL11 GATA1 ANKRD46 ADO RNF181 ITPRIP LRRC3 TMC2 DAP TPM1 FUT3 RNF115 BTG1 TAF5 TAF11 ATP6V1B1 ZNF329 HMGN3 CHD4 ARHGAP29 CTDSPL2 GTF3C2 ARFGAP2 NRROS FGF20 AMD1 SLC31A1 SOX2 DOCK2 MCM4 ZBTB11 MIP WDR1 GOLGA1 SOX11 TFF2 GRK2 NUF2 HNRNPA1 MARVELD2 PON2 C2 SRGAP2C NKX3-1 RRH PTER UTP23 GRAP2 GABRR2 ZNF331 JAK1 CRKL TAX1BP1 PHF3 PLPPR2 CLCNKB KRT222 SGMS1 DUS1L PIGQ ARHGEF18 ABCG2 MINK1 SMTNL1 TGFB1 CNNM1 CTBS PROM2 ACSF2 CASR UBE2Q1 SECISBP2 IRF4 HDAC2 RAE1 UBOX5 PAPOLA CDC40 PAPPA LGALS3BP APOA5 XDH KDM1B MIPOL1 MRPL44 CARMIL2 CPT1A MTA1 DDX3X LIN7C B3GALT5 KLF12 MMP19 ZNF766 PADI3 TCL1A TMEM94 VIL1 PIK3R1 CRP ACVR1C WDR73 ESRRB CLASP2 HAND1 TMEM125 RAB34 FGF18 ACAP1 GON4L DEPDC1 RSL24D1 MSN TJP3 CFD IFT140 ZKSCAN8 RRP12 MAT2A LOXL1 SLC19A1 SPI1 SLC30A8 KIF1C ELK4 PDIA6 WIPF2 DHODH SAT1 SVIL KIAA0408 CTH CSF2 CD300LB PRND PGLYRP4 FAM3B FAM20B RORA TRIM24 PRCP GNA11 FABP7 CYP4F2 TMED1 BHLHE22 KAT8 RAD23A HLA-DPB1 NCAPH2 GNS CFI FAM221B FANCC CDH19 PLAAT3 FAM50B OGA JAKMIP2 HEYL IL9 UBTF TPSG1 ZNF25 CALHM2 HIPK4 NMUR1 BACH2 TLCD1 GPLD1 RAI1 SV2A CBS TRAFD1 CREBRF ZNF14 SCYL3 LY75 APOA2 CAPN7 ALDH18A1 EZH2 EDRF1 CKAP5 CHEK2 NUP160 PPP1R18 GPM6B P3H4 ZYG11B APOBEC2 DIRAS1 MRPS31 TWSG1 RHOT2 ACAA1 GPR135 TSC1 LRRC42 GNB4 ZNF285 RIN1 PCM1 ZBTB24 ZNF689 MTMR9 LIMD2 POPDC2 POFUT2 RPS6KA2 XPO7 LIG1 LMNA LCN1 ZNF667 PRELID3A MRTFA SUPT20H OGDH ATAT1 GLCCI1 MUSK THAP11 EMG1 ANKRD23 ZHX2 AAK1 IKZF4 TGM7 ZNF124 ZCCHC24 ATP6V0C NOL8 ITGA2B F13A1 LBH GLRX3 SHANK2 SLC39A1 ZNF480 P3H1 OTUD5 SPTLC1 CASK SPDEF ZNF23 A2ML1 TSN C5AR1 FASLG VEZF1 ECE2 KCNA3 SPPL2A ALOX5AP ZBTB40 H2AZ2 ALOX5 OR8B8 COLEC11 MARS2 RAB42 PDIA3 TCTN3 LRRC74A PLEKHH3 ALX3 SLC17A4 SLAMF8 DOCK8 C1QB CCL22 BMP2 CTDNEP1 SMIM3 TCF3 EIF1AX CST5 GCKR KCNC2 TFR2 KMT5B AIF1 ANK3 DEPDC1B ZNF30 SLC43A3 ZNF479 COX6B2 MPL PGAM2 HDHD5 POLG2 H3C8 MARK2 CASP14 MOB1A WNT7B PUS7 PPM1A CTCF YIF1A IAH1 PHF1 USP6 NFATC4 ZNF10 DENR FAM161A INHBA PARD3 NEK3 FANCD2 HLA-DOB CEBPG GALNT1 KANSL1 CASKIN1 ZNF583 DUSP10 NAA35 RS1 ZBTB21 RBL1 EPC2 ANKLE1 LARS1 ATG5 POLRMT STAB1 PCGF1 ZNF211 VAX2 OR52A1 ZFP37 ZNF41 KCNRG HIPK1 ASB3 SH3RF1 FCER2 P2RY2 ANOS1 MAX METTL5 RASGEF1B RPS20 ALDH2 STATH CYP2E1 RRP9 PTGES3 NEU3 DCAF16 FGF13 ITPR2 PMF1 VIM NTHL1 STRN UBE2V2 RSAD1 KRT81 CDC20 NMRK2 SLC2A4RG TFAM CHIA UBP1 USP37 CDC42BPB RAB32 TSEN2 ABLIM2 RGS19 ZKSCAN2 GLP1R TSNARE1 C3orf70 RAX GABRE SF3B3 B3GNT4 ST6GALNAC4 RBM12B A1CF SCAF4 CPA2 EML2 MOAP1 IGFN1 CD19 SMIM14 CSN3 ZNF682 HAO2 H3-4 VGLL1 SLC9A3 NPR1 PRKACA UMOD CYP27C1 MMP17 PKM DRD3 RNF113A MUC2 SSBP2 DOHH RNF4 NCAPG LINGO3 ZNF808 TMEM52B NOC3L CACNG6 ATL3 DLG2 MORC4 ZNF664 SRSF5 DOK4 UBA5 ACTR1A PTCH1 VAMP2 ANXA9 CHTOP TIMM44 RUSC2 SMAD6 GPR65 TNXB CPNE9 SLC10A7 FGF11 APOBEC3D CS ISX EIF4G3 GOLGA4 RNF8 RICTOR CARD10 PIAS1 ZDHHC19 CPLANE2 SALL1 ZNF677 COX15 RBL2 POLR1B URI1 SOWAHC YBX1 ASCL3 NUMA1 DIS3 MEIS2 TNPO1 YJEFN3 RALGAPA1 ZNF471 CTDSP2 PDGFRB LPCAT4 ZNF358 MIMS1 DEFB119 ASB1 TMED7 PNLIPRP1 POU6F1 HOXD3 PRDM15 GSK3A DLGAP5 PRPF39 FBXO27 ZNF486 OAF GFPT1 ARID3A EPS8L2 SLC17A9 EPHA8 ST8SIA2 TRIM17 APC2 PHYHIPL NISCH NOP16 DUX1 CCDC138 ZFAND2B MAP7D1 AP1AR GNRH2 RAB3GAP2 EMC10 NCS1 GAST PWWP2B MTPAP FST CNBP MICALL1 LIPT1 EFNA3 NPFF FXYD1 GRIK2 MYO9A SLC6A1 ILKAP ZNF268 PPP1R12B LHB PPP4C MGA WDR36 TBX6 P2RX6 NLRP2 KLC3 CARD14 PLA2G6 C10orf67 SCLY IMPDH1 MAST1 WDCP MTM1 CCDC185 CD84 TXLNA RP9 GRIA2 CDSN PFKL CCR3 DHX16 RDX KIF15 DNAH9 LRP2BP LRP5 SLC66A1 DNASE1L2 EMX1 PTGER1 WHRN IRAK3 SNX19 GBA2 MCF2 PML LRRC8A EID2B ZNF257 FOXL1 KCNH8 FBXL5 SLC5A1 FLII GINM1 PUF60 ALPI E4F1 ZNF74 H1-7 TUT4 MVB12A ALOX12B DNAJC27 NOP14 KCNJ12 NKX6-1 FEV PLAAT2 ISG20L2 SMPD2 ZNF558 TMEM109 TSC22D2 QKI MLXIPL CLDN9 MAB21L2 FAM89B MPDZ RBM48 PKN1 WDR18 TSPAN32 LHX2 IFI16 TAF1 ELOB NTN3 CHD2 HEPH CACNG5 DDX60 NDUFB8 CCT8 NEK8 ZNF518A RHAG VEGFD FANCE CYP2A6 EXTL1 BASP1 NR6A1 YY2 HIP1 ADCY7 PGBD1 SMCHD1 SPARC ARHGDIA ANKFN1 ADAM11 RETSAT ZP2 PPP2R5A GABRQ STAP2 ABHD14A WDR27 RBPJ PIPOX NDRG3 CSRP3 ZNF274 FOXN4 TMUB1 KDM5D ZNF264 SARDH ZNF260 NSUN7 ANKRA2 SPAST ETNPPL FAXC XPA PAX8 RPGRIP1L CYC1 BNC2 MRPL3 CALR LILRB5 SEC14L3 BCL7A ANKLE2 CUL2 CALML6 GLYR1 HMX1 TEX264 EIF4E2 ZNF526 RHOBTB3 GPRC5D NUFIP1 AHCY TRPC1 PPM1M MYL1 KIAA1614 SLC25A24 YJU2B NCLN PAX5 TRAT1 ZNF77 PLP2 FGF4 HLA-E TRAPPC9 RUNX1 MUC3B HEXA MEX3B SSTR3 FSCN3 BTAF1 TCAP FGF22 KDM5B CCAR1 COX11 KAT7 ANKRD16 MAMLD1 SNX27 PAPPA2 GNB2 BHLHE23 KRR1 RIMS1 SSBP3 ESRRA CTSD CTSG RWDD2A DDB2 SLTM EIF3M GTF3C4 NPHS1 NGRN TNFSF11 TMEM255B JAK3
